Paper: PMC12171010
Source: Rummagene, which extracts columns of genes from supplementary tables. Genes are given as human symbols even where the study used another organism, and not in the table's order.

Column: jcav16p2516s1.pdf-0-CASP1
Genes (38): CHMP3, ELANE, GZMA, IL6, CASP3, NLRP2, CHMP4A, NLRP7, GSDMB, CHMP6, GSDMA, IRF1, NLRP9, HMGB1, CASP6, CHMP7, CYCS, GSDMD, GPX4, IL1B, NLRP6, DHX9, NLRP1, CASP5, IL1A, CHMP4B, NAIP, NLRP3, CASP8, NLRC4, CASP4, CHMP4C, CHMP2B, CHMP2A, IRF2, GSDMC, CASP9, IL18
